Paper: PMC10651914 (part 3 of 3)
Gene lists read by software from the paper's tables and supplementary files (Rummagene). Names were converted to human gene symbols, whatever the organism studied; row order is not kept.

Column: 41467_2023_43181_MOESM5_ESM.xlsx-Table_S3C_-_Day7v28-Gene
Caption: at day 0 (n = 5), and at day 7 (n = 6) and **2**  Supplementary Dataset 2
Genes (1663): B3GNT5, KLF6, NDFIP1, SATB1, CDC26, BECN1, FAM89B, RPL36, MT-ATP6, RPL4, RPL7A, SUSD3, UBXN6, C19orf53, KIAA2013, FLII, ZFP36, DPYSL2, HSP90AA1, PNN, MT-ND4, ANKRD9, MAN1A2, HIVEP2, KLF4, CIAO2B, BCAS4, RMC1, DOCK8, SP110, CITED2, R3HDM4, BICD2, MT-ND3, H2AC11, AK2, SLC9D1, CD83, SORL1, EIF3G, MYDGF, SLC25A5, SEPTIN7, COASY, CCDC107, WDR45, UBA52, ATM, ACTN4, CD247, ST3GAL1, UBL4A, REST, ARRDC2, RPS19, RPL35A, GSPT1, TMEM14B, IRF2BP2, NFATC3, HLA-DQA2, MRPL34, RPL35, INTS6, CPD, GNAI2, EIF2S3, PDZK1IP1, SDF4, EEA1, FLOT1, EVL, ARHGEF1, RHOQ, MKRN1, RPL13, LPGAT1, CD68, CCDC28B, ZNF655, PPIA, TTC7B, PNRC2, ID2, RCAN3, SCARB2, RPL7, DYNLT3, CRLS1, CD6, CCL7, NXT1, CAB39, TRMT10C, RIPOR2, EIF4G2, ITGB5, AKAP9, FLNA, H2BC7, CELF2, FAM107B, CHST2, CXCL5, CEBPA, MECP2, DDX21, PAX5, EIF4B, PSMB1, ZNHIT1, EIF5, TRADD, ATP1B1, RGS10, H4C3, MPDU1, JUN, PUM2, REL, ATF3, VPS41, NFKBIA, SETX, RPL28, PDLIM2, TCERG1, PKN2, CLSPN, RIC8A, YME1L1, SMARCAD1, PIP4K2A, MRPL57, CD3E, AIP, CAMLG, UBE4A, FBXW5, UQCRH, DDX39B, H1-2, MPHOSPH8, PDE4B, MPP7, IDS, SFPQ, BPTF, SERINC3, RPS15A, UBC, RGS9, LRP12, ZNF639, RPS17, ZEB1, CCNT2, ZNF92, NSMCE3, ETFA, HMGN2, HSPA1A, H4C5, STMN1, PIM3, PNOC, JCHAIN, MED13L, STARD10, CALR, GPR183, FEZ2, DDHD1, PHLDA1, LYPLAL1, TMEM70, CUL4B, VAMP8, PRELID1, FBXW2, BIN1, DSE, RABGGTB, CYTIP, ADA, IGFBP2, DDRGK1, TRIR, IL17RA, SF3B1, VPS4B, DUSP5, AOPEP, PTX3, NDRG1, TRAF3IP3, SVIP, CYBA, COXFA4L3, CLEC10A, ARFGEF2, H2AC8, TUBA1A, PPP1R10, HLA-F, RSBN1L, ATP6V0E1, RPL31, ATP5IF1, MAPRE1, FDFT1, KLRB1, FHL1, SNRPD2, CCDC186, SRGN, UBXN1, TMEM109, SLC40A1, VPS13C, ELOVL7, ZFYVE16, GUCD1, CFLAR, CORO1C, H2AZ1, HCST, PTP4A1, RPL41, KLF2, FOSL2, ITGAX, ZFP91, GCH1, PLAAT4, ANAPC11, CD4, PRKAR1B, ARF5, UXT, PPM1L, PTPRA, SERTAD1, RPS11, PNP, RNF138, HK3, DNAJB1, TTC7A, SURF2, CAMK4, PAG1, NRARP, CYLD, RANBP1, PTCD3, PRDX2, PFKFB3, NIN, CTSZ, BCL11B, MZB1, COQ7, NCOA2, HERC2, MSN, SLC2A3, GPCPD1, TMSB10, TCEA2, IFITM1, TLE4, TCF4, P2RY8, FCER1G, MYEOV, LILRB4, CAMK2D, HSPA8, ZC3H18, NDUFAF3, PSEN1, HSP90B1, RPS20, VMO1, CD53, CACYBP, ATP5ME, CCDC97, EML4, GTPBP2, ZNF800, MAP3K7CL, PIK3AP1, LGALS1, CKS1B, TOMM20, TIGIT, S100A10, SCO2, TNFAIP6, RSL24D1, WDR73, ITFG2, TBL1XR1, MADD, SETD3, SERPINB2, NAP1L1, NOSIP, CD2, RPS13, EXOC2, RGS18, DDA1, ATP1B3, MPST, XBP1, WDR26, CDK2AP1, STMP1, EAF1, CDC25B, PPP1R2, SNRPD3, ZNF586, UPK3A, ATP5MG, CSTB, COMMD6, POLR2E, IFI30, RCOR3, RBIS, TNFSF13B, CTSH, CD9, FNTB, OTUB1, PLA2G15, BBLN, TP53I3, ARL14EP, LNPK, PPP1R15A, RAB6A, KDM5D, MICOS10, RBX1, PPP1R12A, PDAP1, FOSB, GPANK1, PGRMC2, TWF1, CPLANE1, MBNL1, RPL22L1, SSH2, ZNF721, PPM1K, PHTF2, RPL12, ROMO1, HERPUD1, CCNB1IP1, PDCD6IP, NOP53, IBA57, SLC1A4, ATRX, ESF1, ABI1, CLPX, PTPN6, CCM2, MAML2, BAZ1A, CHD2, PSMA7, KTN1, KMO, NUFIP2, GRIPAP1, UFC1, CFL1, GLTP, DHX9, CGGBP1, UQCRB, TXNDC5, BRWD1, NUTF2, PCBD1, MTHFD2L, FXYD5, TPRG1L, CPNE5, PTPRJ, WDR33, NCOA7, PBRM1, TBC1D10C, TNF, ILF2, MME, MTERF4, PRP4K, PSMB8, C1orf198, MANBA, RFX1, NQO2, SNRNP70, SMNDC1, CD58, IER5L, CCNL1, RPL17, RPL39, INSIG1, CXCL16, KHDC4, ATF5, RPL10A, ARHGDIB, WDR83OS, RCSD1, KLHL14, CCND3, SEPTIN2, BIRC3, RBM17, PHC3, MT-CYB, RBBP6, HLA-DPB1, TC2N, SIAH2, SLC5A3, HLA-DOA, PHACTR1, RPS25, PHYH, IL7R, CTNNB1, BTK, TMSB4X, HDAC1, IPO7, ARF4, SC5D, ARPC4, SIT1, ACOD1, FKBP2, MYCBP2, AASS, DNM3, ISG20, E2F3, SPNS3, REV3L, KYNU, MAN2A2, TNFSF4, NDUFS1, PSMA5, BLNK, NKG7, SNX14, UBE2R2, ZC3H12C, HSPA9, HSPD1, PURA, HEXIM2, MOB1B, EIF3H, EIF4A2, ABI2, CDK12, HRK, TOX4, ALOX5AP, LDAF1, PTPN7, RPL18A, ARID5A, VCF1, BTF3, LCK, RPL18, TSPAN14, SF3B2, AQP9, IL1A, H2AZ2, SOD2, HEXIM1, AHI1, CXCR4, STARD4, HLA-DRB5, IL1R2, RPL6, CD69, MALT1, GET3, COTL1, POLR2B, RPL27A, ZBTB10, MYADM, KAT6A, RPS15, LBR, CD5, SEM1, KMT2A, CENATAC, EGR1, NCOR1, DDX42, COX4I1, SPAG9, BUD31, STAT3, ATF4, MYL12B, B2M, IL32, DENND10, FAU, CCL5, GNB5, RRBP1, THAP12, FAM174C, NEURL3, BTG2, MAP1A, CD99, SEPTIN9, MGAT4A, DNAJB11, SCML4, STX5, SRSF7, NMRK1, ADGRE2, BABAM2, HPGD, EGFL7, GSTP1, HCFC1R1, H1-10, SLC39A8, ABCF1, RORA, EP300, DUSP4, NREP, GZMH, SLAMF7, JUNB, POLH, BATF, SERBP1, H2AX, APP, FIBP, RAB11B, PRELID3B, UBXN4, MEF2D, ZNF428, ZNF148, AGAP6, EIF1AY, CDIP1, YBX1, RPL13A, GMFG, TRPS1, CPEB4, ADK, RPL10, ARRB1, RNF5, TUBA1B, PDCD6, LAMP5, PTCRA, VPS37B, KLF9, HNRNPUL1, AKNA, H3-3A, EBP, SSB, TCP1, VPS8, ATP5MC2, CD8A, DDT, PITPNM2, ZNF331, IKZF1, HNRNPA0, POU2F2, TNFRSF14, LRBA, CLEC2D, NSA2, USP25, PAIP2, SCT, ARL4C, CHMP2A, SMOX, MGMT, KIF5B, PET100, NARF, PTGS2, FRMD4B, USP15, TENT4B, DENND4A, TRAF4, KPNB1, USP7, GRK5, USP9X, RUNX2, DDX17, RPSA, TRAM1, HNRNPK, P4HB, BZW1, IFI6, RPL23, SAMD14, CTTN, CCL4L2, MID1IP1, CYCS, SPOCK2, STX4, SRSF3, MTPN, CDK13, ZNF770, TLR8, ZFPM1, NDUFA11, CTLA4, NR4A2, ERP29, ABCB9, TACSTD2, STK17A, DNAJB9, EIF3E, NUP214, POLE3, UTRN, UBE2G1, CYB5D2, ALKBH7, TRAF1, MTFR1L, ESD, TXNIP, SKIL, PAXX, KANSL2, DHX36, H2AC16, RPS23, TPT1, MRPL14, MYOM2, TBCC, BCL7C, PTK2, PABPC1, COL18A1, TMX3, PON2, ATF6B, PMAIP1, GNLY, CCR6, TRRAP, ERGIC2, SMIM3, NDUFV2, SMAD7, HINT1, CD28, NPTX2, CCL2, H3-3B, STX7, C16orf54, ETS1, RPN2, RPS14, TRIM14, ATG12, MACROH2A1, RASSF2, APBB1IP, MANF, CXCL1, PEBP1, RAB2B, NR1D2, PHLDA2, ILF3, DIPK2A, SNAP29, IL6ST, SMAP2, NUMA1, MT-ND4L, TSPAN5, UBALD2, PMPCB, ATP2B1, KPNA2, HNRNPH1, FUNDC2, RPL37, MPEG1, RPS5, PRMT2, CEP350, CD7, LASP1, NIBAN3, MCUR1, RAB27B, ETV3, HSPA5, AP5M1, RNF213, RPS18, LIMD2, TMEM238, MDH2, IRAK2, MT-ND6, DUSP1, IPCEF1, PSTPIP2, AFTPH, INAFM2, NFAT5, CARS1, RNASEK, CREBRF, BRD2, NCKAP1, ITGA4, TESPA1, SPTBN1, SUPT6H, MFSD12, CNOT2, NUDCD2, UCP2, ZBED11, CCDC91, CRYM, RRAGB, CD164, NFKBIZ, ANAPC15, SELENOH, RPS4X, DRAM1, GPM6B, TNFRSF17, MTPAP, RAB1A, SYNE1, TMEM64, EIF3K, ZNF292, CIRBP, PIK3R1, BCL10, FAM120AOS, OST4, CDK11A, RPLP2, PPP1R15B, CD34, VDAC1, CYTH1, CCR7, VOPP1, SLC6A4, CHMP3, RSRP1, STT3B, RGL4, DPP9, COX17, MTCH1, MEIS1, MT-CO1, SLC2A5, PRKCB, ZNF570, MYO1G, RPS26, MRPL42, HEXA, PHF20L1, SELL, NDUFB1, FOS, SERPINB6, UBE2S, DUT, SH3BGRL3, ZDHHC5, HNRNPDL, UGP2, A1BG, IRF1, KIDINS220, NPTN, EIF1B, WARS1, SLC66A2, TLK1, PTMS, RPL27, RRP12, SLC2A6, NDUFA2, MOB1A, MYO9B, ZC3HAV1, ITFG1, CD8B, ZNF33A, FCRL1, TOPORS, RTF2, NECAP2, POMP, MAF1, CMPK1, KLRC1, RPL38, CD27, INTS10, U2AF1L4, TENT2, ZBTB44, RPS4Y1, PLCG2, TSLIG1, PLK3, ICOSLG, SMIM10L1, BNIP3L, CHLSN, CD1C, LAMTOR4, ATAD2B, VPS29, SF1, RRAGA, TUBA4A, CHCHD2, RAMAC, RPL5, GCSAML, FAABTP, H1-4, FKBP14, MEF2C, SEPTIN6, BAD, CHMP1A, VAMP2, ARGLU1, VGLL4, CTCF, MLEC, SUPT4H1, ITM2B, CCDC50, UQCR10, FAM177A1, MT-ND1, SEC62, CCSER2, RAE1, RASA3, DCAF16, RPL14, PTTG1IP, TSPYL2, IL6, RPLP0, F2R, CCL3L3, IRF4, ANP32A, ARHGAP18, SYMPK, MED29, MSL3, PCM1, HLA-DRA, RPL36AL, MSI2, METRN, SIRT2, CREBZF, PPWD1, GSK3A, TBCA, RPL34, IER5, ARL8B, SELENOW, GOLGA4, RPS12, CETN2, RPL21, TIMP1, MAP1LC3B, PIK3IP1, VAV1, SDF2L1, ARFGAP3, CDYL, RPS2, MGAT4B, LYSMD2, SUN2, NDUFA1, PER1, ACRBP, COPB1, YWHAH, TTN, RIT1, PABIR3, GRB2, PNKD, ARL4A, CLU, LTB, GPR84, DNAAF2, RPL19, NEU4, MTURN, OPTN, HNRNPD, TRIM8, PRDX1, RPL26, LRRC28, RASSF1, RPS6, SUGT1, TLE3, RO60, UBN2, TNIP1, DDX3Y, DNAJA1, LENG8, HDLBP, NR4A1, ING3, NDUFC1, PDCD4, NT5C3A, RPS27, RPL23A, INO80D, CD3G, KAT6B, H2AC20, TRNT1, DDAH2, ARF6, BTBD7, DGKA, PPP1CA, SPOP, PGAM1, FCAR, RAC1, SHTN1, CALM2, NDUFB7, CCL4, TUT4, CD52, SAV1, MAP4K4, PKIG, MYH9, ZCCHC8, RNASE6, FKBP11, MXRA7, TNFAIP3, UBA2, NSD3, CD55, GMCL1, DNAJB5, SRSF11, ESYT2, ARL5B, CCDC88A, RHOF, SPON2, RALBP1, AP2A1, EEF1D, ANP32B, CHMP1B, PPP2R2D, AMD1, RPL11, TOB2, EMC4, FGFR1, TMEM107, MZT2A, ANAPC5, PPP2R2A, NSRP1, LIMS1, PTGER4, PTPN12, MLH3, NDUFAF8, LILRA4, AREG, H1-3, SPHK1, RBM42, MRPL21, GNAQ, FBRS, TMEM39B, NCK2, MDH1, SLC25A6, AFF1, C3AR1, SMCO4, PGRMC1, KMT2E, RPS10, TOB1, ANAPC16, EEF1B2, RPS3A, GMPR2, TIMCC, MAD2L2, GAPT, H1-0, ABHD12, TUBGCP3, NPC2, FTL, NFE2L2, MEPCE, S100A4, ETFB, BROX, MBNL2, NDUFC2, FOXO3, COX6B1, CHCHD7, SELPLG, OTUD5, PTPN18, GLS, EREG, SLC25A11, IER3, PAIP1, SZRD1, CTSD, RABGAP1L, FAM89A, CCNY, GNPAT, BTN3A2, HS3ST3B1, GABARAPL1, CD63, RNF125, POLR1H, SKAP1, HIVEP1, NEU1, DNAJC4, HLA-DPA1, FHOD1, HOXA7, NFU1, FOXP1, TCF7, DNM2, STK4, EBAG9, COPS9, STK17B, BICDL1, UBE2B, TRAPPC4, TSPYL1, CKB, P2RX4, C12orf57, LSM8, MAN1A1, CIRSR, RPS9, COPS5, KLF3, CARD16, AHCTF1, ITGB1, TNFAIP2, ACAP1, CENPM, TMA7, ZNRF2, CSKMT, TNRC6B, RPS7, TIPARP, ARPC5, HNRNPC, TLE5, SH3BGRL, PDE5A, TAX1BP3, TMEM59, SLC25A1, CCNJL, SEPTIN1, COMMD4, ENDOD1, PTPRE, ACTR3, YWHAQ, HINT2, PGM1, FRMD3, LEF1, OSER1, LDLRAD4, ABL2, ERBIN, IRS2, C19orf33, SGK3, EIF3L, SUMO3, ACY3, HTATIP2, ACTB, FN3KRP, RPL9, DDX5, ATP6V1D, TERF2IP, DOCK10, RPL15, LITAF, ASH1L, SNRPN, TIMM8B, TTC19, GAPDH, PPP1R14B, CAPNS1, ATP6V1G1, TNFRSF25, CXCL3, RGS1, PSMB10, DDX24, AAK1, TRIP12, TACC3, WBP11, ETNK1, ICAM3, ATXN2L, TASL, DARS1, SH3GLB2, HNRNPU, HIGD2A, RHOC, ADAM19, OTUD1, CCR10, MT-ND2, METRNL, PHB2, CSNK1A1, SEMA4C, TAGAP, FTH1, HSPA14, TCP11L2, ODC1, NAP1L4, NHERF1, RPS3, CDC42SE2, CLIC3, SAT2, ACTR2, GPBP1, TCL1A, MYL9, PIGH, CNTRL, ATF7, RPL32, VCP, MMD, DNTT, RPS27A, RPS24, PLK2, RBM38, PKM, ERCC1, SAFB2, CYTH4, LMNA, AKAP11, DNASE1L3, PPP1R17, RPS21, HGD, ZNF101, MGME1, GIMAP1, SPN, PFN1, CPSF6, CMTM6, RNF10, SQSTM1, NFKB1, ARPC3, CDC73, ICAM1, MYO1F, MVD, ATP2A3, SOCS1, FYB1, SEC14L1, MAT2A, SRSF10, RNF6, FCER1A, GNG11, KDM7A, DNAJC3, H2AJ, H3C2, SMIM5, TCEAL9, HECA, GMPS, ZMIZ2, ADGRE5, ZNF638, SNX5, VTA1, EPM2AIP1, S1PR4, PSMA1, UBE2H, PURB, CADM1, COMT, BCL2, CRAT, ATP5MK, TMED9, PHEX, TRAPPC6A, JAM3, LRRFIP1, TMEM263, HIVEP3, LEPROTL1, SON, GTPBP1, SNX6, SLCO3A1, TOP1, DAB2, CLEC2B, RPL8, JOSD1, FCGRT, DOK1, NUCB2, CASP9, HSBP1, ZNF830, ACADVL, CMC2, FAM111B, H2AC6, ANXA11, PTBP1, PLEKHO1, COX7C, PSMA3, GADD45A, MT-ND5, GNL3, RPL29, GOLIM4, HSPE1, PLA2G12A, AIG1, CX3CR1, FUS, PPDPF, RPL22, NDRG3, ECH1, PFDN5, RASGRP2, COXFA4, EMD, GIMAP7, RPS28, ARRDC3, H3C10, HSPA1B, ELF1, LRP10, ITPKB, RESF1, LDHB, DYNLL1, HLA-B, DMXL2, MAP3K2, RMND5A, YPEL5, FNBP1, HSP90AB1, RRAD, MOB3B, MARCKS, OCIAD2, ZFP36L2, BORCS6, RBM33, MAPKBP1, TTC3, CHMP4A, SUMO2, COQ10B, ERO1B, BBX, XIAP, UPF2, UBA7, ANKRD28, LYPD2, IGLL5, SERTAD3, NFKBIE, ISCA2, CEP68, EEIG1, KRAS, PCF11, TNIK, ID3, G0S2, CYBC1, TAF1D, CD48, DDX6, CCL3, AQP10, IL4I1, RGS2, PLTP, FASN, RGCC, MT-CO2, TSHZ2, TOMM7, GTF2B, CYSTM1, GTF2I, REEP3, DEK, DENND5A, MEF2A, MRFAP1, LRRC59, SMYD3, PSIP1, ARID1B, RACK1, IFITM3, GYPC, MS4A6A, TUBB4B, TRIM28, ARL6IP4, BRD7, SYNCRIP, CXCL2, CD44, VMP1, WTAP, IER2, BCL11A, EZR, MYCN, CWC22, MT-ATP8, LGALS3, NOP56, C12orf76, ST13, SRSF2, AHNAK, MBP, STK24, GAPVD1, PMVK, DDX18, PIP5K1A, LGALSL, CREM, VAMP5, CD3D, COQ4, SRRM2, UBE2D3, TXNL4A, INTS11, BACH2, LYN, EIF3F, C6orf89, HNRNPA2B1, SKP1, PLAUR, PPIL4, FGFBP2, CNN2, PRKAR2A, PPIE, BCL9L, ZNF154, H2BC8, UBE2V2, BIRC2, POLDIP3, LBH, INF2, MRPS21, LMO4, PDK2, PMEPA1, EPB41, SEC23A, MAP2K3, BCAP31, EIF2B1, BCL2L2, DAD1, SERPINE1, NENF, HIRIP3, PSAP, RUNX3, HEBP2, SLC38A1, WASHC1, TAB2, SNRPB, LDHA, ARL6IP5, SLC38A2, SRP9, DRAP1, PHF3, SPCS3, SNX17, ATP5F1E, AP1G2, RSL1D1, SPG7, DDX3X, SLFN5, ATP1A1, RPS16, SASH3, NDUFS5, CPSF7, RPS8, ACSF3, NEK8, TIMM13, CDC14A, RPLP1, NDUFB8, RPS29, CTSW, ZFAT, GNB2, RPL37A, CHRAC1, MIF, DUSP10, ENHO, MZT2B, LAT, DUSP2, RPL24, TNFAIP8, RPL36A, GADD45B, CRIP1, NR3C1, UBTF, MICOS13, NIPBL, DESI1, RPL3, WDR74, ZFAND5, PSME1, SRPRA, NACA, EEF2, RBM6, MSL1, CCDC66, MFSD2A, CSAD, RILP, HNRNPM, SPTY2D1, CD151, SELENOK, RPL30, PDGFA, FIS1, TNRC6C, CXCL8, CLK1, SEC61A1, SSBP3, ITM2C, ATXN7L3B, PXDC1, HDAC6, C6orf62, ACSM3, TP53BP1, YTHDC1, MAL, SIRT3, PLP2, RASSF5, SYTL3, CRYBG1, CST7, HNRNPA3, SSR4, PIP4P2, ACIN1, TNFSF14, WNT10A, ZCCHC17, PACS1, ATP6V1F, POLR2A, CEP170, PIGS, PCSK7, EPS15, GPSM3, TUBB2A, SNX20, BMPR2, RNF113A, RIMKLB, OLR1, ARHGAP45, DDX39A, SUCNR1, EIF3M, SSR2, RAB11FIP1, MEA1, RAMP1, CLEC5A, BEX4, PPP1R14A, SLC50A1, KANSL3, SIN3B, C1QBP, BTG1, CALM1, IFIT2, NMT1, TOLLIP, IL1B, RNASET2, PNMA1, CDKN1A, VPS51, PRKAR1A, FCMR, RBM39, SMIM19, PNRC1, NCOR2, PLEK, COX6C, TRA2B, SMCHD1, PI4KA, CDC14B, TRA2A

Column: 41467_2023_43181_MOESM11_ESM.xlsx-CD4_allDay0v28_copy-Gene
Caption: humans19, and dominate the parasite specific CD4 T cell response in children in endemic areas16–1**8**  Supplementary Dataset 8
Genes (1247): TMA7, RPS29, TNIP2, NDUFB1, HNRNPH3, NFKBIZ, TRAPPC2L, CSNK1G3, FAS, ZFP36L2, IRS2, ZNF331, SMIM7, PXN, RNF139, PIM1, H2AZ1, TPST2, NDUFV2, DHX36, MAF1, CD79B, TET2, ZBTB35, METTL26, ELOB, NUCLEOLIN, RPL26, CD99, COG3, SUSD6, ARPC2, PIM3, YPEL5, PSMA2, PCBP1, CMIP, DUSP4, NASP, CHMP1B, CDKN1A, ODF2L, BRD2, RPL5, PMVK, PAFAH1B1, SCAND1, PBXIP1, YWHAH, TUBA4A, CAPZA1, DOCK10, TMEM50B, LRCH3, CLEC2D, GYPC, SNX6, RIC8A, VAMP8, RASA3, TFAM, ERLEC1, NDFIP2, AHNAK, SEC14L1, PHPT1, H2AC20, MVD, NT5C, PTMS, CRYBG1, MIDEAS, RPL7A, MRPL41, BIN2, THUMPD1, C16orf54, RPL36, JUND, TAGAP, RPL39, COX7B, NDUFB8, CDK6, LAP3, SYNJ2, JPT1, MPHOSPH8, REL, PECAM1, S100A11, DERL1, SEC11A, AIMP1, MOB3A, NSA2, CD53, SYTL3, PGM2L1, TIGIT, MYL12A, BCOR, ZNHIT1, H1-3, TRIP12, BACH1, EZR, IFITM2, LAX1, UQCR11, DNAJC3, OGA, STX11, ZNF226, PPIA, GNA13, CSK, CALM3, TWF2, IL10, NONO, LRP10, NUDT16, RPS18, PCIF1, RBX1, JUNB, TAGLN2, PSMB4, CNST, TMSB4X, CFL2, ITGAE, PSME2, TRAF3, IKZF3, CD320, LBH, IFNG, ATM, RAB8B, ARHGEF1, ATF3, TMBIM6, RPL17, RPL41, FAM107B, VAMP2, UBE2H, PAG1, BICDL1, NUDT21, RSRP1, CYCS, NEU1, GCC2, LDLRAP1, F5, SMARCC1, SGK1, VTI1B, GSTK1, RAB9A, MRPL51, ATP6V1F, CASP8, GTF2H5, SELL, CENPM, PHF11, ADAM19, SERINC1, GSPT1, LUC7L3, PSMB3, RASSF5, COX6A1, ATXN1, UGCG, VDAC1, PLCG2, EIF2S2, PPIF, SYNGR2, TBCB, RPL38, CDK13, DNAAF2, NBDY, TAP1, HDIP1, STING1, SLC2A3, LIMA1, LAIR1, PITHD1, BTG1, WARS1, RPL14, HLA-E, RELB, ISG15, KLF13, KLF9, MPC2, STK24, AP1S2, RBM38, TMEM50A, EVA1B, FOXP1, SMAP2, CSGALNACT2, SLC5A3, UBLCP1, CD3G, TNFRSF4, SRP14, BCL9L, SBNO2, RPL6, COPZ1, SEPTIN11, TIPRL, PTP4A1, MAP2K2, UBB, SBDS, SEPTIN2, MPG, SUN2, RAP1A, MSL3, RNF125, CNOT1, SMAD7, TFRC, PRDX5, COX6B1, ADD1, ALDH3A2, STK16, DNAJB1, MYC, S1PR4, TCP1, HMGN4, DOCK8, SRSF2, ADA, HNRNPA0, CRTC3, ARFGAP3, ATF6, MYL6, HS3ST3B1, XRN2, S100A4, RALA, BLOC1S2, DBI, MXD4, PTPN1, NSMCE3, NFKBIA, SYAP1, RPL12, COX8A, TMEM258, PSMB2, TAF4B, IQGAP1, CD27, GOLGA2, ETS1, LCP1, DNTTIP2, BOLA3, GABPB1, MT-ND2, IRF2BPL, KLF6, MSN, CD47, RPL35, ABCG1, ANTKMT, B2M, PSAP, SYNE1, FAM177A1, TNFAIP8, RGS1, PRELID1, MT-ND5, IL16, HOPX, PHACTR2, SKAP1, RABEP1, ABCA1, PHF20, COX5A, BBLN, FUS, RPSA, SDF4, JARID2, TNIP1, RPL8, YPEL3, RPL34, CGAS, ANXA2, IFRD1, CTSS, ITM2A, MACROH2A1, ITK, NINJ1, RAP1B, CD69, PTPRA, AQP3, C1orf122, DRAP1, SLCO4A1, COX20, JMJD6, RPL31, FKBP3, NICOL1, TBL1X, SLC35F2, MAF, KIF1B, CUTA, GDE1, TUBA1A, HSP90B1, SIL1, RPS10, MARCKSL1, DOK2, ENOSF1, DDX39B, PSMB1, ATP6V1B2, BLVRA, NDUFB3, CSNK1D, IDS, PKN2, HSP90AA1, VAMP5, ROCK1, ARPP19, WDR83OS, CCSER2, RCL1, RAB11FIP1, BAZ1A, BAX, NDUFA11, CEMIP2, RNF149, IKZF1, BCL2L11, SUSD3, RALGDS, RASGEF1B, CSTB, H1-10, LY6E, ATP2B4, NRAS, OSTF1, CTSZ, PHYKPL, HSPE1, TSC22D3, ANXA1, PLIN2, GGA2, HIVEP3, PSMB8, TCF20, PET100, RIPOR2, RBPJ, FAM120A, STAT4, NDUFA3, DOCK2, WIPF1, STIP1, PPP1CA, SYTL2, POLR2J, ATOX1, FYN, ICAM1, ARHGDIA, STOM, ATP5MG, IRAG2, ZNF282, RPN2, TMSB10, LDHA, MAP2K3, LRRFIP1, STAT1, CD52, MGAT4A, PARP1, LGALS3BP, SELENOM, SARS1, LGALS3, GALM, TUT7, BUD31, CHCHD2, ARRDC3, BATF, RNF213, GNAI2, CYBA, RPS9, PPM1K, LY96, TENT4B, PPP2R5C, PPM1G, INPP5D, PPIB, SASH3, CDKN1B, CD3E, C8orf76, PHLDA1, ZFYVE28, ANXA11, RHOG, KLHL24, PDXK, CD2, MAL, MCL1, DYNLRB1, SEPTIN7, HRAS, FMNL1, SP140, SOCS1, UBE2D3, TLE5, PRDM1, SLA2, BIRC2, SEC62, TRIM22, SOD2, MTHFD1L, NUMA1, IER5, APRT, LYST, MPC1, DDIT4, IL32, ST8SIA4, LTB, TYMP, MRFAP1, LEF1, MXD1, IL2RA, CNOT7, CASP1, ATP5ME, GLRX, EEIG2, RPL9, SUMO1, NARF, CHCHD5, RPS8, HOXB2, ABCF1, ERAP2, KDM5B, PTPN11, CDC42SE1, TCF7, MT2A, NOP58, ARAP2, SERPINB1, APBB1IP, UBC, YBX3, PARK7, WDR26, POLB, CLK1, MYO5A, INTS6, GTF3A, CMTM7, HLA-C, SIRAL2, AGMAT, SINHCAF, EIF3J, BCL2, RGCC, RTN4, NAP1L4, RESF1, RNF10, ROMO1, LEO1, TGFB1, CORO1B, CCR5, FIBP, GNG2, MCUB, RPS27, TANK, JMJD1C, ARID4B, ARL4C, UQCR10, CTSB, BTN3A2, F2R, APOBEC3G, NBEAL2, GPSM3, MT-ATP6, PHF1, FYB1, GTF3C6, NFKBIB, BZW1, CD63, SNRPN, PELI1, TNFAIP3, PSMD13, GNB1, ACTN4, ABI1, COTL1, N4BP1, SRSF11, KAT2B, TERF2IP, ZBP1, TAF1D, COPS9, NOSIP, TAX1BP1, YARS1, HNRNPA1L3, RPS20, KANSL1, UGP2, BCL3, LSP1, PASK, DUSP10, S100A8, GET3, PHTF2, UPP1, BTG2, HSPA5, RPL36A, CNPY2, PTPN2, WSB2, KTN1, CISD2, SAT1, AGPAT5, CIAO1, CRIP1, NDUFA9, RNASEH2B, TMEM141, H4C3, TFDP1, GBP2, IFT25, MRPL33, VPS25, ZFP36L1, ANKRD28, S100A10, ABRACL, SH2D2A, ANKRD44, ACADS, SIT1, PDE4B, UBE2J1, LMNA, SRSF10, SH3GLB1, ZDHHC12, NFKB1, RPS5, SDF2L1, TTC19, JAK1, MARCHF2, INPP4B, FLT3LG, KMT2A, YWHAB, CPNE1, CEBPB, HSPA8, ATP6V0E1, H2AJ, SPCS3, MT-ND4, YIPF5, GLG1, PSMD8, NR3C1, HADHB, FNBP4, RPS17, IL4R, PLAAT4, GZMM, CCL20, FAM174C, TNRC6B, WDR43, EIF2A, NXPH4, JTB, RPL23A, IFI35, U2SURP, COPS2, ABHD5, IL2RB, ADAM10, LAPTM5, BIN1, PTGER4, GPR18, PSMB6, RALGAPA1, RRBP1, ST3GAL5, SH2D1A, TSPYL1, LUZP1, SLIRP, RO60, PTPRC, UBTF, SAMSN1, TM9SF2, RPS25, SRGN, ZAP70, TRIB1, KDELR1, CKLF, SLC30A7, NDUFC1, RIOK1, IFI27L2, YWHAE, CREM, RBBP6, MT-ND1, RPL32, RPL21, CDV3, C12orf75, CCDC32, BEX4, TNRC6C, FXR1, SPSB1, ARID5A, PRKAR1A, LAT, SMG1, DUSP1, RFXANK, FOSB, BCAP31, FKBP1A, MT-CO1, RPS23, DDX21, IRF1, LYPLA2, IDH2, CYLD, TRA2B, NDUFA7, NFIL3, SNRPA1, CCT6A, PTMA, PNISR, RPS21, IMP3, DNAJA2, CBLB, SKIL, RPL37, FXYD5, GPRIN3, FOS, APOL6, ARF5, RPL13, TXNDC11, ZC3HAV1, MIA2, CCNI, UQCC2, EEF1A1, SEPTIN1, BNIP3L, RASA2, RPLP2, TPM4, RPL4, MRPL54, H2AC6, PRP4K, TAF7, ID1, MAP1LC3A, SIK3, ATP13A3, HACD4, MZB1, ACOT9, ANKRD17, CD8A, ORMDL1, KDM6B, GMFG, TBC1D1, KLF3, DUSP2, ACTG1, ATP2A2, PDIA6, TCEA1, NFE2L2, TIMM8B, FNBP1, OGT, DDX5, TMEM243, NSG1, FAM133B, CTLA4, SLC7A5, HLA-DPB1, UBE2S, DUSP5, TBC1D10C, ARHGAP45, EIF3L, MAZ, NOL7, TPM3, PMF1, ADI1, DTD1, SMOX, RPS6, HMGN2, NDUFC2, PPTC7, TOX2, PDE7A, CST7, RPS2, KIAA0232, CDC42, ALDH16A1, H2AZ2, PDCD4, ZCRB1, GSDMD, SLBP, CLIC3, ANAPC5, PRDX1, COX7C, NDUFA13, SEM1, TRMT112, TXNIP, RPL30, GNL3, PCID2, RGS10, ICAM2, CD28, RNF19A, MT-CYB, CXCR4, PCED1B, NXT1, ELOC, SRSF7, H3-3A, NCF4, ACTR3, BHLHE40, SELPLG, HIPK1, RUNX3, TNFRSF1B, SFXN1, H1-2, RBMS1, RPS7, PMAIP1, PTPRJ, RPS4Y1, HAPSTR1, EVL, MT-CO2, ANP32E, CCL4, TNFSF8, POLR1H, COPE, IFI16, ZNF267, LGALS8, RPS4X, EZH2, RARA, NAMPT, USP48, RPL10A, CUL2, RNF166, ATP5F1A, MECP2, TRPC4AP, PFKL, ARPC3, DHRS7, LDHB, NRBP1, GNA15, REEP5, NOG, OAZ1, ARL8B, TNIP3, CIRBP, ZBTB32, UBE2L3, CHMP5, ZC3H12A, MYCBP2, CD58, PRKCB, RPL37A, MX2, MT-ND3, ZFX, EPSTI1, HAVCR2, SYNRG, RPL18A, ANXA6, TAF10, PTPN22, ATP5MF, SURF4, CORO1A, ARL6IP1, NDUFB10, UBALD2, RAB27A, TCF25, HLA-DPA1, BCL11B, GRAMD2B, TRIM38, COX7A2, NPC2, RHOB, ITM2B, APTX, MT1E, HP1BP3, RIOK3, CTSC, RPS27A, TNF, ELL, UBE2F, GZMK, RNMT, CD109, FCMR, G3BP2, ADAT2, XBP1, RNASET2, HCST, ZNF276, CYTIP, BRD9, SIVA1, CCDC50, GIMAP4, CHMP4B, SF1, NAPG, RNF145, ARL6IP5, ETHE1, IER2, PPP1R18, MYO1F, WSB1, PACS1, DNM1L, RANBP1, NCF1, SNX2, DCXR, ACTN1, PDE3B, CD4, BLOC1S1, NCOR2, RPS26, CNBP, RDX, IL2RG, TK1, RPS3, ID2, MYADM, BBX, RPL11, CRIP2, NOP10, CLTA, ITGA6, NELL2, RNF181, SIRPG, DDAH2, MFHAS1, TECR, COX6C, CD70, MYL12B, TRADD, BAK1, RBIS, CALR, SPATA13, LAMTOR1, CCDC167, SUB1, ITGA4, TP53INP1, UQCRB, AP1S1, AKAP13, USP10, CD3D, ADGRE5, SNX9, HAPLN3, LARP7, SOCS3, RPL3, SCML4, PFN1, CDK2AP2, MT-ATP8, SDCBP, USP12, RPS3A, KLF2, NR4A2, S100A9, RASAL3, FURIN, UBXN4, GPBP1, CAPNS1, CDKN2D, POLR2G, FBXW5, RILPL2, PSIP1, SLC2A1, SYT11, HIF1A, PDCD1, GRK5, UQCRQ, RPL7, ODC1, RAB37, LAIR2, HSP90AB1, TAB2, SPTBN1, LMNB1, PSPC1, PYCARD, GEMIN7, TNFRSF18, FKBP11, LAG3, ATP5IF1, R3HDM2, DBNL, PFDN4, RPL19, AKIRIN2, GRPEL2, SYNE2, ARRDC2, CAMK4, BST2, LIMS1, NDUFB7, CXCR5, DYNLL1, LGMN, CITED2, ITGB1, TTC14, MED13L, CD59, JAK3, DAD1, MICOS10, H3-3B, PCBD1, UBL5, MIDN, SNRPC, RPL13A, NDUFA6, RPL10, NMI, TSPO, NPDC1, RNF19B, CFLAR, TOB1, RHOH, SDE2, CXCR6, CNTRL, ITGAL, PNRC1, PIK3R1, TRAPPC1, GSTO1, LBR, RASSF3, ARID5B, GLIPR1, TPI1, COX17, CD7, NKG7, IER5L, GIMAP7, ISG20, RPL22, CCL5, POLR2L, PBX4, NEDD8, CD8B, ARPC5L, WDR1, TUBA1B, OPTN, CD2BP2, ARHGDIB, ABCB10, SOS2, RPS28, HBS1L, JUN, SQSTM1, BRK1, RAB1B, TENT5C, PSMC4, SARAF, NDUFA1, BTN2A1, CWC15, MOB4, ITGB2, SFMBT2, LMAN2, EVI2B, HDAC7, EFHD2, GPX4, SPTAN1, MTHFD2, PEPD, SNRPE, CARHSP1, CD48, TMEM70, YIPF3, EEF1B2, CHMP2A, UBE2L6, DNAJC15, ARPC5, HDGFL3, OTULIN, ICOS, HLA-A, SCP2, IAH1, CASP4, MYDGF, MYL6B, CEBPD, MAP1LC3B, NCKAP1L, MVP, IRF2BP2, PLAC8, PTPN18, FAM120AOS, MT-ND4L, SET, HSPD1, PAK2, HNRNPLL, CIB1, S100A6, DUSP16, ABHD17A, NACA, ARPC1B, ARIH2, NOP56, BANF1, NUCB2, UCP2, MLEC, ARL4A, CLIC1, OASL, GNG5, SELENOT, DECR1, SEC61G, FRMD4B, TXNDC17, RSRC2, ACTB, SOD1, NUCB1, KLRB1, RPS12, NELFCD, HNRNPH1, CD38, MAP3K8, SERF2, IGBP1, ATRX, CARD16, ERI1, ENSA, GRAMD1B, S100P, MICOS13, VASP, MED30, URI1, IFFO2, COMMD4, CD55, CCR7, TMEM256, DNPH1, SEC11C, TRAF3IP3, UFC1, ATP5F1E, SPPL2A, POMP, RBL2, FKBP5, PGAM1, TMED1, RBMX, CLEC2B, TOMM5, FUOM, MRPL10, LAMTOR2, ZBTB38, STK4, SKI, PKM, BRI3, DDIT3, RTN3, SYTL1, CCNG1, GAPDH, NCOA3, TPP1, LCK, RPS14, DR1, PTPN7, CIAO2B, RAC1
